Source: Rummagene, which extracts columns of genes from supplementary tables. Genes are given as human symbols even where the study used another organism, and not in the table's order.

Genes (6): NOS3, PTGS1, PTGS2, SELE, TBP, VCAM1
Column: BJH-205-2459-s002.docx-0-Gene

Paper: PMC11637740
